Paper: PMC11336098 (part 5 of 7)
Gene lists read by software from the paper's tables and supplementary files (Rummagene). Names were converted to human gene symbols, whatever the organism studied; row order is not kept.

Column: 41598_2024_70235_MOESM1_ESM.pdf-592-VILL
Genes (22): WDR48, WDR6, WDR82, WNT5A, WWTR1, XRN1, ZAN, ZBTB25, ZBTB38, ZCWPW2, ZDHHC3, ZKSCAN7, ZMYND10, ZNF146, ZNF181, ZNF197, ZNF445, ZNF501, ZNF619, ZNF621, ZNF660, ZNF772

Column: 41598_2024_70235_MOESM1_ESM.pdf-593-ZNF197
Genes (29): ABCB10, ABLIM1, ABRAXAS2, ACADSB, ACSL5, ACTA1, ACTA2, ACTN2, ACTR1A, ACVR1, ADAM12, ADAM8, EIF4EBP2, HTR7, NT5C2, PPP2R2D, ZNF3, ZNF383, ZNF385D, ZNF416, ZNF502, ZNF576, ZNF621, ZNF660, ZNF662, ZNF677, ZNF852, ZP3, ZXDC

Column: 41598_2024_70235_MOESM1_ESM.pdf-594-ADD3
Genes (19): ADD3, ADGRE1, ADK, ADO, AFF1, AGT, AIFM2, AKR1D1, ALDH18A1, ANAPC16, ANK3, ANKRD22, ANXA11, ANXA7, AP3M1, ARHGAP19, ARHGAP22, ARID5B, ARL2BP

Column: 41598_2024_70235_MOESM1_ESM.pdf-595-ARID4B
Genes (28): ADAMTS14, ARID4B, ARID5B, ARL3, ARV1, AS3MT, ASAH2, ASB9, ASCC1, ATAD1, ATE1, ATOH7, ATP5MK, ATRNL1, AVPI1, B3GALNT2, B3GNT5, BAG3, BBIP1, BCCIP, BDP1, BICC1, BLNK, BLOC1S2, BMPR1A, BMS1, FBLN5, PIK3AP1

Column: 41598_2024_70235_MOESM1_ESM.pdf-596-BNIP3
Genes (24): BORCS7, BTAF1, BTRC, BUB3, CACUL1, CALHM2, CAMK2G, CAPN9, CASP7, CC2D2A, CC2D2B, CCAR1, CCDC148, CCDC186, CCDC6, CCNJ, CCSAP, CCSER2, CDH23, CWF19L1, FAM241B, GPR15LG, RBCK1, TEDC1

Column: 41598_2024_70235_MOESM1_ESM.pdf-597-CCSER2
Genes (26): CCSER2, CCT3, CDK1, CEP55, CFAP43, CFAP46, CFAP70, CH25H, CHCHD1, CHST15, CHST3, CHUK, CISD1, CNNM2, COA6, COG2, COL13A1, COL17A1, COMP, COMTD1, COX15, CPEB3, CPLX3, CSGALNACT2, CYP17A1, CYP26A1

Column: 41598_2024_70235_MOESM1_ESM.pdf-598-CPPED1
Genes (21): CREB5, CSGALNACT2, CSTF2T, CTBP2, CTNNA3, CUEDC2, CUTC, CUZD1, CWF19L1, CYP26C1, DBR1, DCLRE1A, DDIT4, DDX21, DDX50, DENND10, DEPP1, DHX32, DHX34, DISC1, GLUD1

Column: 41598_2024_70235_MOESM1_ESM.pdf-599-DNAJB12
Genes (25): DLG5, DMBT1, DNA2, DNAJB12, DNAJC12, DNAJC9, DNASE1, DNMBP, DOCK1, DPCD, DUSP13B, DUSP29, DUSP5, ECD, ECHS1, EDRF1, EGLN1, EGR2, EIF3A, ELOVL3, EMX2, ENO4, ENTPD1, ENTPD7, POLL

Column: 41598_2024_70235_MOESM1_ESM.pdf-600-ERCC6
Genes (20): DENND10, ERCC6, ERLIN1, EXO5, EXOC6, EXOC8, EXOSC1, FAM13C, FAM149B1, FAM204A, FAM221B, FAM241B, FAM24A, FAM53B, FAN1, FANK1, FBXW4, FHIP2A, PRXL2A, SHLD2

Column: 41598_2024_70235_MOESM1_ESM.pdf-601-FBXW4
Genes (24): FBXL15, FFAR4, FGF8, FGFR2, FLVCR2, FRA10AC1, FRAT2, FRMPD2, FUOM, FXYD4, GABRA2, GALNT2, GBF1, GCNT7, GDF2, GGPS1, GHITM, GLRX3, GNPAT, GOT1, GPAM, GPR137B, POFUT3, SLC25A16

Column: 41598_2024_70235_MOESM1_ESM.pdf-602-GPAM
Genes (20): GPAM, GPR137B, GPRIN2, GPS2, GRID1, GRK5, GSTO1, HCFC2, HEATR1, HECTD2, HELLS, HERC4, HHEX, HK1, HKDC1, HNRNPF, HNRNPH3, HOGA1, HPS1, HPS6

Column: 41598_2024_70235_MOESM1_ESM.pdf-603-HPSE2
Genes (24): CHUK, HK1, HSPA12A, HTR7, HTRA1, IDE, IFIT1, IFIT2, IFIT5, IFT88, IGBP1, IGFALS, IKZF5, IL4, INPP5A, IPMK, IPO9, IRF2BP2, IRX3, ITPRIP, JMJD1C, KAT6B, PPA1, TCF12

Column: 41598_2024_70235_MOESM1_ESM.pdf-604-KATNAL1
Genes (26): KAZALD1, KCNIP2, KCNK1, KCNK6, KIF11, KIF20B, KIFBP, KNDC1, LAMP2, LBX1, LCOR, LDB1, LDHA, LGALS12, LGALS8, LGI1, LIPG, LIPJ, LIPK, LIPM, LOXL4, LRFN5, LRIT1, LRP6, LRRC20, LRRC27

Column: 41598_2024_70235_MOESM1_ESM.pdf-605-LRRC27
Genes (20): EEF1AKMT2, LRRC27, LY75, LYST, LZTS2, MAP10, MAP3K21, MAPK8, MARCHF5, MARCHF8, MARVELD1, MCMBP, MCU, MGMT, MICU1, MINPP1, MKI67, OGA, SLC25A28, SLC68A1

Column: 41598_2024_70235_MOESM1_ESM.pdf-606-MKI67
Genes (19): MMRN2, MMS19, MORN4, MRPL43, MRPS16, MSS51, MTG1, MTR, MUC16, MXI1, MYOF, MYOZ1, MYPN, NCOA4, NDST2, NDUFB8, NFKB2, NHLRC2, SLC16A9

Column: 41598_2024_70235_MOESM1_ESM.pdf-613-NOTHING
Genes (19): NPM3, NPS, NRAP, NRBF2, NSMCE4A, NT5C2, NTPCR, NTRK2, NUP133, OAT, OGA, OGDHL, OIT3, OR6C74, OR6V1, OR7D4, P4HA1, PTPN11, STN1

Column: 41598_2024_70235_MOESM1_ESM.pdf-614-P4HA1
Genes (21): ALDH18A1, P4HA1, PALD1, PANK1, PAOX, PARK7, PBLD, PCCB, PCDH15, PCDHB2, PCGF5, PCGF6, PDCD11, PDCD4, PDE6C, PDLIM1, PDZD7, PDZD8, PEX3, PFDN4, SLC38A4

Column: 41598_2024_70235_MOESM1_ESM.pdf-615-PGAM1
Genes (23): PHYHIPL, PIK3AP1, PLAC9, PLAU, PLCD1, PLCE1, PLEK, PLEKHA1, POLL, POLR2D, PPA1, PPAT, PPIF, PPP3CB, PPRC1, PRAP1, PRDX3, PRRC1, PSD, PSTK, PTEN, PTPRE, PYROXD2

Column: 41598_2024_70235_MOESM1_ESM.pdf-616-R3HCC1L
Genes (27): ARHGAP22, PDCD11, POLR3A, R3HCC1L, RAB11FIP2, RAB4A, RASGEF1A, RBM20, RBM28, RBM3, RBM34, RBX1, REEP3, RET, RGR, RGS10, RGS17, RHOBTB1, RIIAD1, RNF215, RNLS, RPL17, RPL27A, RPL34, RPP30, RPS24, RRP12

Column: 41598_2024_70235_MOESM1_ESM.pdf-617-RPS24
Genes (18): MRPS16, RPS24, RTKN2, RUFY2, RYR2, SAMD8, SCD, SEC23IP, SEC24C, SEC31B, SEMA4G, SFRP5, SFXN2, SFXN4, SGMS1, SGPL1, SLC29A3, SLC35F3

Column: 41598_2024_70235_MOESM1_ESM.pdf-618-SGPL1
Genes (23): SH2D4B, SHLD2, SHOC2, SIPA1L2, SIRT1, SLC16A9, SLC18A2, SLC25A16, SLC25A28, SLC29A3, SLC7A14, SLF2, SLIT1, SLK, SMARCC2, SMC3, SMNDC1, SORBS1, SPATA2, SPOCK2, SPRN, SPRTN, SRGN

Column: 41598_2024_70235_MOESM1_ESM.pdf-619-SSTR3
Genes (21): CCT3, STAMBPL1, STN1, STOX1, SUFU, SUMO2, SUPV3L1, TACC2, TAF5, TAF5L, TARBP1, TBATA, TBC1D12, TBC1D2, TCF12, TCF7L2, TCTN3, TECTB, TET1, TFAM, TFRC

Column: 41598_2024_70235_MOESM1_ESM.pdf-620-TIAL1
Genes (23): PLAU, TIMM23, TLL2, TMEM254, TMEM26, TNKS2, TOMM20, TOR1AIP1, TRAM1, TRIM8, TRIO, TRUB1, TSNAX, TTC13, TUBGCP2, UBE2D1, UBTD1, UHRF2, UNC5B, UPP2, URB2, UROS, USP54

Column: 41598_2024_70235_MOESM1_ESM.pdf-621-VDAC2
Genes (17): VPS26A, VSIR, VSTM4, VTI1A, WAPL, WASHC2A, WBP1L, WDFY4, WDR11, WNT8B, ZCCHC24, ZDHHC16, ZDHHC6, ZFAND4, ZFYVE27, ZMIZ1, ZNF518A

Column: 41598_2024_70235_MOESM1_ESM.pdf-622-ZMIZ1
Genes (24): AAMDC, ACAD8, ACAT1, ATG16L2, HTR3A, PPP2R1B, ZNF22, ZNF239, ZNF248, ZNF25, ZNF32, ZNF33B, ZNF365, ZNF37A, ZNF485, ZNF503, ZNF510, ZNF511, ZNF518A, ZNF804A, ZP3, ZRANB1, ZSWIM8, ZWINT

Column: 41598_2024_70235_MOESM1_ESM.pdf-623-CHRNA10
Genes (31): AASDHPPT, ADAM33, ADAMTS15, ADAMTS8, ADIPOQ, ADM, AKAP5, ALG8, ALG9, AMOTL1, AMPD3, ANGPTL5, ANKAR, ANKRD29, ANKRD42, ANKRD49, ANO3, APBB1, APLP2, APOA1, ARAP1, ARCN1, ARFGEF3, ARFIP2, ARHGAP20, ARHGAP32, ARHGAP42, ARHGEF12, ARL14EP, FDX1, PRMT3

Column: 41598_2024_70235_MOESM1_ESM.pdf-624-ARHGEF12
Genes (22): ADAMTS8, ARHGEF12, ARHGEF17, ARRB1, ART1, ATG16L2, ATM, ATP5MG, B3GNT6, BACE1, BARX2, BCL9L, BIRC2, BIRC3, BMAL1, BTBD10, BUD13, CFAP68, GRAMD1B, HIKESHI, NKAPD1, SMPD1

Column: 41598_2024_70235_MOESM1_ESM.pdf-625-SPRING1
Genes (28): C2CD2L, C2CD3, C6, CADM1, CAPN5, CAPN6, CASP1, CAVIN3, CBL, CCDC141, CCDC15, CCDC34, CCDC73, CCDC82, CCDC83, CCDC90B, CCIN, CCKBR, CDHR5, CDON, CENATAC, CEP126, CEP295, CTSC, CWF19L2, DEUP1, FBN2, HAPSTR1

Column: 41598_2024_70235_MOESM1_ESM.pdf-626-CENPJ
Genes (23): CENPK, CEP164, CEP295, CEP57, CFAP300, CFAP65, CHEK1, CHORDC1, CLMP, CLNS1A, CLPB, CNTN5, COA4, COLGALT2, COPB1, CRYAB, CTR9, CTSC, CUL5, CWC15, CXCR5, NCAPD3, POU2AF3

Column: 41598_2024_70235_MOESM1_ESM.pdf-627-DCDC1
Genes (20): DCPS, DCUN1D5, DDI1, DDIAS, DDX10, DDX25, DDX6, DENND2B, DENND5A, DEUP1, DGAT2, DISC1, DIXDC1, DKK3, DLAT, DNAJC24, DNHD1, DPAGT1, POLD3, SDHD

Column: 41598_2024_70235_MOESM1_ESM.pdf-628-DTWD1
Genes (28): DNAH1, DYNC2H1, E2F8, EED, EI24, EIF3F, EIF3M, EIF4G2, ELMOD1, ELP4, EMSY, ENDOD1, EPB41L1, ETS1, EXOG, FAM168A, FAM181B, FANCF, FAR1, FBXO32, FCHSD2, FDX1, FHIP1B, FOLH1, FOLR1, FOLR2, FOXN2, SIRAL1

Column: 41598_2024_70235_MOESM1_ESM.pdf-629-FOXRED1
Genes (24): CCKBR, ERVMER34-1, FOXRED1, FSHB, FSHR, FUT4, FXYD6, FZD4, GAB2, GALM, GDPD4, GDPD5, GOLGA4, GPR83, GRAMD1B, GRAP2, GTF2H1, GTF2IRD2B, GUCY1A2, GVQW3, H2AX, HBE1, HECTD2, SLC37A4

Column: 41598_2024_70235_MOESM1_ESM.pdf-630-HIKES
Genes (21): EIF4G2, HINFP, HIPK4, HK2, HNRNPDL, HOXC8, HPS5, HSPA8, HTR3A, HYLS1, HYOU1, IFT46, IGFN1, IL10RA, IL18BP, ILK, IMMP1L, INPPL1, INSC, INTS4, IPO7

Column: 41598_2024_70235_MOESM1_ESM.pdf-631-IPO7
Genes (22): IQCK, IRAG1, IRF2BPL, IZUMO1R, JAM3, JHY, JRKL, KBTBD12, KBTBD3, KCNA4, KCNJ11, KCNJ5, KCTD21, KDM5C, KIF18A, KIRREL3, KMT2A, LDHA, LDHC, LGR4, LIN7C, POGLUT3

Column: 41598_2024_70235_MOESM1_ESM.pdf-632-LOC101390652
Genes (24): LAMTOR1, LRRC32, LRRC51, LRRK1, LUZP2, MAGEL2, MAML2, MAP6, MCAM, ME3, MED17, METTL15, METTL25, MFRP, MICAL2, MMP1, MMP13, MMP20, MPLKIP, MPZL3, MRE11, MRGPRX3, MSANTD2, MSANTD4

Column: 41598_2024_70235_MOESM1_ESM.pdf-633-MTMR2
Genes (20): CYB5R2, MTMR2, MUC15, MYO15A, MYO7A, MYPN, N4BP2, NAALADL2, NARS2, NAV2, NCAM1, NCAPD3, NCR3LG1, NELL1, NEU3, NFRKB, NIPBL, NLRX1, NNMT, SBF1

Column: 41598_2024_70235_MOESM1_ESM.pdf-640-NOTHING
Genes (13): NCR3LG1, NOX4, NPAT, NRIP3, NUCB2, NUMA1, NUP98, NUPR1, NXPE4, OR51B5, OR51B6, OR51I1, OR51I2

Column: 41598_2024_70235_MOESM1_ESM.pdf-641-O51Q1
Genes (21): DCHS1, DLAT, OAF, OLFML1, OR51V1, OR52A5, OR52I1, OR52P1, OR56B2, OR6M1, OR8B12, OR8G5, P2RY2, P4HA3, PAAF1, PABPC4, PAFAH1B2, PAK1, PANX1, PANX3, PARVA

Column: 41598_2024_70235_MOESM1_ESM.pdf-642-PCF11
Genes (21): ACD, PCF11, PCSK7, PDE2A, PDE3B, PDGFD, PEAK1, PFDN1, PGAP2, PGM2L1, PHLDB1, PICALM, PIGL, PIH1D2, PIK3C2A, PKNOX2, PLCD1, PLEKHA7, PLEKHB1, POGLUT3, PRCP

Column: 41598_2024_70235_MOESM1_ESM.pdf-643-PORIM
Genes (21): NECTIN1, PGR, PPFIBP2, PPME1, PPP2R1B, PRCP, PRDM10, PRMT3, PRMT8, PRSS23, PTS, PUS3, QSER1, RAB30, RAB38, RAB6A, RASA3, RBM7, RCN1, RELT, THAP12

Column: 41598_2024_70235_MOESM1_ESM.pdf-644-RELT
Genes (23): ARHGAP42, MRPL17, REXO2, RHOG, RIC3, RNF121, RNF141, RNF169, RNF214, RNF26, ROBO3, RPL27A, RPS13, RPS3, RPUSD4, RRAS2, RRM1, RRP8, RSF1, SAA2, SAA4, SLC35F2, TRIM21

Column: 41598_2024_70235_MOESM1_ESM.pdf-645-SBF2
Genes (26): INPPL1, SBSPON, SC5D, SCN8A, SCUBE2, SERGEF, SERPINH1, SESN3, SH2D7, SIAE, SIDT2, SIK2, SIK3, SIRPA, SLC35F2, SLC37A4, SLC5A12, SLC7A2, SLCO2B1, SLITRK2, SNX19, SOX6, SPA17, SPON1, SPTLC2, SPTY2D1

Column: 41598_2024_70235_MOESM1_ESM.pdf-646-SPTY2D1
Genes (18): DENND2B, FYRD1, SRPRA, ST14, ST3GAL4, STARD10, STIM1, STT3A, SVIP, SYNM, SYT9, SYTL2, TAF10, TAF1D, TAGLN, TBCEL, TEAD1, TENM4

Column: 41598_2024_70235_MOESM1_ESM.pdf-647-GTF2H1
Genes (29): ACAT1, PRRG4, RELT, THY1, THYN1, TIGD1, TIMM10B, TIMM8B, TIRAP, TMEM123, TMEM126A, TMEM183A, TMEM218, TMEM25, TMEM41B, TMEM86A, TMPRSS13, TPBGL, TPH1, TPP1, TRAPPC4, TREH, TRIM21, TRIM22, TRIM3, TRIM33, TRIM34, TRIM5, TRIM68

Column: 41598_2024_70235_MOESM1_ESM.pdf-648-TRIM6
Genes (20): TRIM66, TRIM68, TRPC6, TSG101, TSKU, TTC12, TTC36, TUB, TYR, UBE4A, UCP2, UEVLD, UFM1, UHRF2, USH1C, USP2, USP28, USP35, USP47, UVRAG

Column: 41598_2024_70235_MOESM1_ESM.pdf-649-VWA5A
Genes (22): CREBZF, VPS11, VSTM5, VWA1, VWA5A, WEE1, WT1, XRRA1, YAP1, ZBED5, ZBTB16, ZBTB44, ZC3H12C, ZC3HAV1, ZCCHC18, ZDHHC13, ZNF143, ZNF202, ZNF214, ZNF385D, ZNF530, ZNF709

Column: 41598_2024_70235_MOESM1_ESM.pdf-650-ZNF709
Genes (27): AASDH, ABCG2, ABLIM2, ABRAXAS1, ACOX3, ADAMTS3, ADD1, ADGB, ADGRA3, ADGRL3, ADH4, ADH5, ADH6, ADRA2C, ADRB3, AFAP1, AFF1, AFP, AKAP5, ANAPC4, LAP3, LRPAP1, SH3BP2, ZNF768, ZNF804A, ZPR1, ZW10

Column: 41598_2024_70235_MOESM1_ESM.pdf-651-ANAPC4
Genes (28): ADAMTS3, ANKRD17, ANTXR2, ANXA3, APBB2, ARAP2, AREG, ARL9, ASB3, ATOH1, ATP10D, ATP5ME, ATP8A1, BDH2, BLOC1S4, BMP2K, BMP3, BMPR1B, BOD1L1, BTC, CALD1, CASK, CC2D2A, CFAP299, CPZ, NICOL1, SPATA31H1, SPRING1

Column: 41598_2024_70235_MOESM1_ESM.pdf-652-CCDC149
Genes (23): CC2D1A, CCDC149, CCDC158, CCKAR, CCL3, CCNG2, CCNI, CCSER1, CD38, CDKL2, CDS1, CENPC, CENPE, CEP104, CEP135, CFAP184, CFAP299, CFAP99, CHIC2, CISD2, CLOCK, CNOT6L, NCAPG

Column: 41598_2024_70235_MOESM1_ESM.pdf-653-CNOT6L
Genes (25): COL6A5, COMMD8, COPS4, COQ2, CORIN, COX18, CPEB2, CRACD, CTBP1, CXCL10, CXCL2, CXCL3, CXCL9, CYTH3, DAPP1, DCAF16, DCK, DCUN1D4, DDIT4L, DGKQ, DHX15, DNAJB14, DOK7, HSD17B11, QDPR

Column: 41598_2024_70235_MOESM1_ESM.pdf-654-ECT2L
Genes (24): ABRAXAS1, AFP, EIF2S2, EIF4E, EMCN, EMD, ENAM, ENOPH1, EPGN, EREG, EVC, EVC2, EXO5, EXOC1, FAM114A1, FAM13A, FAM151A, FAM193A, FBXL5, FGFR3, FGFRL1, FIG4, TAFA3, ZBED11

Column: 41598_2024_70235_MOESM1_ESM.pdf-655-FIP1
Genes (18): FIP1L1, FOXE1, FRAS1, FRYL, G3BP1, G3BP2, GABRA2, GABRB3, GABRG1, GAK, GBA3, GK2, GNPDA2, GPAT3, GPRIN3, GRID2, GRIK1, GRK4

Column: 41598_2024_70235_MOESM1_ESM.pdf-656-GROG
Genes (21): CXCL8, EIF5B, GRPEL1, GRSF1, GUF1, H2AZ1, HAUS3, HELQ, HERC3, HERC5, HMGN2, HNRNPD, HNRNPDL, HOPX, HPGDS, HS3ST1, HTT, IDUA, IGFBP7, INSRR, SLC2A9

Column: 41598_2024_70235_MOESM1_ESM.pdf-657-JCHAIN
Genes (22): JCHAIN, KCNIP3, KCNIP4, KCNMB3, KCTD8, KIAA0232, KIT, KLF3, KLHL5, KLHL8, LAMTOR3, LCORL, LETM1, LGI2, LIAS, LIMCH1, LIN54, LNX1, LRRC66, LURAP1, LUZP1, ZFYVE28

Column: 41598_2024_70235_MOESM1_ESM.pdf-658-LY75
Genes (21): LY75, LYAR, MAEA, MANBA, MED28, MEPE, MMGT1, MOB1B, MORF4L1, MPPE1, MRFAP1, MRFAP1L1, MRFAP1L2, MRPL1, MRPS18C, MSANTD1, MTHFD2L, MTTP, MXD4, SLC75A1, SPATA18

Column: 41598_2024_70235_MOESM1_ESM.pdf-665-NOTHING
Genes (8): NAP1L5, NPFFR2, NSD2, NSG1, NSUN7, NUDT9, NUP214, NUP54

Column: 41598_2024_70235_MOESM1_ESM.pdf-666-NUP54
Genes (25): FAM114A1, NUP54, OCIAD1, OCIAD2, OIT3, PACRG, PAICS, PAQR3, PARM1, PCDH7, PCGF3, PDGFRA, PDLIM5, PDS5A, PEX3, PF4, PGM2, PI4K2B, PIGG, PIGY, PKD2, PLAC8, PLEKHA8, POLN, PPM1K

Column: 41598_2024_70235_MOESM1_ESM.pdf-667-PPM1K
Genes (26): MRPL1, PPARGC1A, PPM1K, PPP3CA, PRDM8, PROK2, PRP4K, PSG9, PSMD1, PTPN13, RAB28, RAP1GDS1, RASGEF1B, RASSF6, RBP3, RCHY1, RELL1, REST, RFC1, RGS12, RHOH, RMC1, RNF213, RNF4, RPL10, RPL9

Column: 41598_2024_70235_MOESM1_ESM.pdf-668-RNF4
Genes (27): MRPS18C, POLR2B, RNF4, RPL37A, RPL9, RUFY3, RXRA, S100P, SCARB2, SCD5, SCFD2, SDAD1, SEC31A, SEL1L3, SEPTIN11, SETD1B, SGCB, SH3BP2, SH3TC1, SIRPB2, SLAIN2, SLBP, SLC26A1, SLC39A8, SLC4A4, SMIM20, UTP3

Column: 41598_2024_70235_MOESM1_ESM.pdf-669-SLC10A4
Genes (23): SLC26A1, SLC39A8, SLC9B1, SLC9B2, SLIT2, SMARCAD1, SMIM20, SOD3, SPARCL1, SPATA18, SPCS2, SPON2, SPP1, SRP72, SRSF10, STAP1, STARD9, STBD1, STIM2, STPG2, STRA6, STX18, SULT1B1

Column: 41598_2024_70235_MOESM1_ESM.pdf-670-SUH
Genes (23): SPMAP2L, TACC3, TADA2B, TAPT1, TBC1D1, TBC1D14, TBC1D19, TCTN3, TEC, TECRL, THAP6, THAP9, THOC2, TIGD1, TLR1, TLR10, TLR6, TMEM128, TMEM129, TMEM175, TMEM33, TNIP2, TRMT10A

Column: 41598_2024_70235_MOESM1_ESM.pdf-671-TNR6C
Genes (21): NSD2, TNRC6B, TRMT10A, TRMT44, TSPAN3, TSPAN5, TVP23B, TXK, UBA6, UBE2D3, UBE2K, UCHL1, UGDH, USO1, UVSSA, WDFY3, WDR1, WDR19, WFS1, YTHDC1, ZNF518B

Column: 41598_2024_70235_MOESM1_ESM.pdf-672-ZBTB49
Genes (22): ABCB11, ABI2, ACVR1, AGPS, AKAP5, ALG9, ALS2, AMMECR1L, ANKAR, ANKRD44, AOX1, ARHGEF4, ARL6IP6, DBI, RCHY1, SLC30A9, ZBTB49, ZCCHC4, ZIC3, ZNF148, ZNF383, ZNF555

Column: 41598_2024_70235_MOESM1_ESM.pdf-673-ARHGEF4
Genes (21): ACTR3, ACVR2A, ARHGEF4, ARL5A, ARL6IP6, ASNSD1, ATF2, ATP13A4, ATP5MC3, BAZ2B, BBS5, BIN1, BMPR2, BZW1, CACNB4, CAMSAP1, CARF, CARM1, CASP10, CYP27C1, TSBP1

Column: 41598_2024_70235_MOESM1_ESM.pdf-674-CASP8
Genes (27): CAVIN2, CBLB, CCDC150, CCDC85C, CCDC93, CCL22, CCNT2, CCNY, CD302, CDCA7, CDK15, CERS6, CES4A, CFAP210, CFAP99, CFC1, CFLAR, CHD6, CHN1, CHPT1, CIRSR, CLASP1, CLK1, CPO, HSPD1, TMEM37, VMA22

Column: 41598_2024_70235_MOESM1_ESM.pdf-675-CLK1
Genes (22): CNTNAP5, COBLL1, COL3A1, COLEC12, COQ10B, CPEB2, CREB1, CRYGC, CWC22, CXCR4, CYP20A1, CYTIP, DBR1, DCAF17, DDX18, DHRS9, DLX2, DNAH7, DNAJC10, DPP4, DUSP19, DYNC1I2

Column: 41598_2024_70235_MOESM1_ESM.pdf-676-DNAH7
Genes (21): CLXN, DYNC1I2, EEF1B2, EPB41L5, EPC2, EPO, ERCC3, FAM107A, FAM117B, FASTKD1, FASTKD2, FIGN, FKBP7, FMN2, FMNL2, FRMD4B, FZD5, FZD7, GALNT13, GANAB, HYCC2

Column: 41598_2024_70235_MOESM1_ESM.pdf-677-GAREM2
Genes (24): CMKLR2, GALNT13, GCA, GCG, GLS, GORASP2, GPD2, GPR155, GPR17, GPR39, GRB14, GULP1, GYPC, HAT1, HECW2, HIBCH, HNMT, HNRNPA3, HOXD13, HOXD4, HSPD1, ICA1L, ICOS, QTMAN

Column: 41598_2024_70235_MOESM1_ESM.pdf-678-IDH1
Genes (22): IDH1, IFIH1, IKZF3, IL36G, IL37, IMP4, INHBB, INO80D, INSIG1, INSIG2, ITGA6, ITGAV, ITPRID2, IWS1, KBTBD11, KCTD18, KDM5C, KIAA2012, KLF7, KLHL23, KLHL32, KYNU

Column: 41598_2024_70235_MOESM1_ESM.pdf-679-LAMP2
Genes (20): LNPK, LRP1B, LRP2, LRRC8D, LY75, MAIP1, MAP3K1, MAP3K2, MAP3K20, MARCHF1, MARCHF7, MARS2, MASP1, MBD5, MCM6, MED19, METAP1D, METTL21A, METTL5, METTL8

Column: 41598_2024_70235_MOESM1_ESM.pdf-680-METTL5
Genes (15): METTL21A, MFSD6, MGAT5, MMADHC, MTX2, MYO1B, MYO3B, MYO7B, NAB1, NABP1, NBEAL1, NCKAP1, NDUFB3, NEMP2, NIFK

Column: 41598_2024_70235_MOESM1_ESM.pdf-687-NOTHING
Genes (11): NPM1, NR2E3, NR4A2, NRP2, NUP35, NXPH2, OLA1, ORC2, ORC4, ORMDL1, OSGEPL1

Column: 41598_2024_70235_MOESM1_ESM.pdf-688-OSGEPL1
Genes (21): ANKRD33, CFAP221, MOB4, PARD3B, PCDHA2, PDK1, PEX3, PGM2, PHOSPHO2, PIKFYVE, PJVK, PKP4, PLA2R1, PLEKHA3, PLEKHB2, PLEKHM3, PMS1, POLR2D, PPHLN1, PPIG, SCYL3

Column: 41598_2024_70235_MOESM1_ESM.pdf-689-PPIL3
Genes (14): PRKRA, PRPF40A, PSMD14, PTGIR, PTH2R, PTK2B, PTPDC1, PTPN18, PTPN4, R3HDM1, RAB3GAP1, RALB, RAPGEF4, RAPH1

Column: 41598_2024_70235_MOESM1_ESM.pdf-690-RAPH1
Genes (22): MRPS35, RAPGEF4, RBM43, RBM45, RBMS1, REP15, RFTN2, RGS17, RIF1, RND3, RPL36A, RPS2, SAP130, SATB2, SCN2A, SCN3A, SCN9A, SCRN3, SCTR, SLC35F5, SLC38A11, SLC40A1

Column: 41598_2024_70235_MOESM1_ESM.pdf-691-SEH1L
Genes (15): FRZB, ITPRID2, SESTD1, SF3B1, SGO2, SLC25A12, SLC39A10, SLC40A1, SMARCC2, SMYD5, SP3, SPATS2L, SPC25, SPOPL, SSB

Column: 41598_2024_70235_MOESM1_ESM.pdf-692-STK17B
Genes (21): DARS1, GTF3C3, MARS2, STAM2, STAT1, STEAP3, STK17B, STK39, STRADB, SUMO1, TANC1, TANK, TBR1, TFCP2L1, TFPI, THEM4, TIGD1, TLK1, TMEFF2, TMEM177, TTN

Column: 41598_2024_70235_MOESM1_ESM.pdf-693-TMEFF2
Genes (23): BLTP3B, IFT70A, RO60, TMEM185B, TMEM237, TNFAIP6, TRAK2, TRIO, TRNAU1AP, TSN, TTC21B, TTC28, TTN, TYW5, UBE2E3, UBR3, UBXN4, UGGT1, WDR33, WDR75, WDSUB1, XKR4, ZBED3

Column: 41598_2024_70235_MOESM1_ESM.pdf-694-ZBED3
Genes (22): ABCB7, ABCD1, ACOT9, ACSL4, ADAM19, ADAMTSL2, AFF2, AGTR2, AIFM1, ALAS2, ALG13, GLA, SLC25A5, ZC3H15, ZDBF2, ZEB2, ZFHX3, ZNF385B, ZNF592, ZNF785, ZNF804A, ZRANB3

Column: 41598_2024_70235_MOESM1_ESM.pdf-695-ALG13
Genes (22): ALG13, AMER1, AMMECR1, AMOT, ANOS1, AP1S2, APEX2, APOO, AR, ARAF, ARHGAP6, ARHGEF6, ARHGEF9, ARL13A, ARMCX1, ARMCX2, ARMCX3, ARMCX4, ARMCX5, ARMCX6, MAOA, MAOB

Column: 41598_2024_70235_MOESM1_ESM.pdf-696-ARMCX3
Genes (21): ARMCX3, ARMCX5, ARMCX6, ARR3, ARX, ATG4A, ATP11C, ATP2B3, ATP5PB, ATP7A, ATRX, B3GNT5, BCAP31, BCAR1, BCKDHA, BCLAF3, BCOR, BEX2, BEX4, BFSP1, BGN

Column: 41598_2024_70235_MOESM1_ESM.pdf-697-GPRASP3
Genes (29): BMP15, BMX, BRCC3, BRWD3, BTK, C1GALT1C1, CACNA1D, CACNA1F, CAPN6, CASK, CCDC120, CCDC22, CCDC88A, CCNB3, CCNQ, CCR8, CD200, CD22, CD40LG, CD99L2, CDKL5, CENPI, CETN2, CFAP47, CHIC1, CHRDL1, HCCS, INTS15, SPRING1

Column: 41598_2024_70235_MOESM1_ESM.pdf-698-CHRDL1
Genes (26): BCLAF3, CACYBP, CASK, CDK5RAP1, CHRDL1, CHST7, CLCN4, CLCN5, CLDN2, CLMN, CMC4, COL4A5, COL4A6, COL9A2, COMMD6, COX7B, CPLX3, CSTF2, CTPS2, CUL4B, CWH43, CYBB, DACH2, HAPSTR1, SLC7A3, STEEP1

Column: 41598_2024_70235_MOESM1_ESM.pdf-699-DACH2
Genes (23): DACH2, DCAF12L2, DCAF17, DDX3X, DEPDC4, DGKK, DHRSX, DIAPH2, DKC1, DLG3, DMD, DNASE1L1, DOCK11, DRP2, DUSP18, DUSP9, DYNLT3, EBP, EFHC2, EFNA4, EFNB1, EGFL6, EIF1AX

Column: 41598_2024_70235_MOESM1_ESM.pdf-700-EIF2S3
Genes (26): CCNQ, ELF4, ELK1, ELL2, ELP1, EMD, ENOX2, ERCC6L, ERICH3, F8, FAM120C, FAM133A, FAM156A, FAM199X, FAM3A, FAM47E, FANCB, FBXL17, FBXL7, FER, FGD1, FHL1, FLNA, MMGT1, MPP1, PABIR2

Column: 41598_2024_70235_MOESM1_ESM.pdf-701-FLNA
Genes (21): FMR1, FOXO4, FSIP2, FTH1, FTL, FTSJ1, FUNDC2, GAB3, GDAP2, GDI1, GEMIN8, GGCX, GK, GLA, GLOD5, GNL3, GNL3L, GPC3, GPR143, GPRASP1, GPRASP2

Column: 41598_2024_70235_MOESM1_ESM.pdf-702-GPC4
Genes (25): ALAS2, F8A1, GPHN, GPKOW, GPR82, GPRASP1, H2AB2, HAUS7, HCCS, HCFC1, HDAC1, HDAC6, HDAC8, HEPH, HMGB3, HMGN5, HNRNPH2, HPRT1, HS6ST2, HSD17B10, HSFX1, HTATSF1, HUWE1, IL13RA1, IL20RA

Column: 41598_2024_70235_MOESM1_ESM.pdf-703-IAPP
Genes (16): EIF1AX, EIF5B, IDH3G, IDS, IGBP1, INTS6L, IRAK1, ITM2A, KCND1, KCNE5, KDM5C, KDM6A, KIF4A, KLF8, PPP1R2C, ZBTB33

Column: 41598_2024_70235_MOESM1_ESM.pdf-704-KLHL34
Genes (17): KLHL15, KLHL24, KRABD4, LAGE3, LAMP2, LAS1L, LDOC1, LPAR4, LRCH2, LRP11, MAGEB18, MAGED1, MAGED2, MAP7D3, PHKA2, RPS6KA6, SPACA5

Column: 41598_2024_70235_MOESM1_ESM.pdf-705-MAGIX
Genes (19): APOOL, MAGIX, MAMLD1, MAOA, MAP3K15, MAP7D3, MBNL3, MBTPS2, MCF2, MCTS1, MECP2, MED12, MED14, MID1, MID1IP1, MLH3, MMGT1, MORC4, MSN

Column: 41598_2024_70235_MOESM1_ESM.pdf-706-MORC4
Genes (28): AJAP1, MORC4, MORF4L2, MOSPD1, MOSPD2, MSL3, MTCP1, MTM1, MTMR1, MTMR8, MTR, MXRA5, MYPN, NAA10, NAIF1, NBDY, NDP, NDUFA1, NEK5, NHS, NKAP, NKRF, NLGN3, NLRP2, NONO, PWWP3B, SLC16A12, TMEM35A

Column: 41598_2024_70235_MOESM1_ESM.pdf-713-NOTHING
Genes (22): NOX1, NSDHL, NUP62, NXT2, OCRL, OFD1, OGT, OPHN1, ORC3, OTUD5, P2RY4, PABPC4L, PAK3, PBDC1, PCDH19, PCDHB8, PCYT1B, PDHA1, PDIA6, PDK3, PDZD4, PPP4R3B

Column: 41598_2024_70235_MOESM1_ESM.pdf-714-PEG10
Genes (22): PGK1, PHEX, PHF6, PHF8, PHKA1, PHKA2, PICALM, PIGA, PIM2, PIN4, PIR, PJA1, PLA2G2E, PLAC1, PLP2, PLS3, PLXNA3, PLXNB3, PMVK, PNMA6F, PNPLA4, VBP1

Column: 41598_2024_70235_MOESM1_ESM.pdf-715-POF1B
Genes (23): ERAS, PORCN, PQBP1, PRAF2, PRDX4, PRH1, PRICKLE3, PRKX, PROP1, PRPS1, PSMD10, PTCHD1, PWWP3B, RAB39B, RAB41, RAB9A, RAB9B, RAI2, RAP2C, RBBP7, RBM3, RBM41, RNF113A

Column: 41598_2024_70235_MOESM1_ESM.pdf-716-RBMX
Genes (24): CHM, POLR1D, RBMX, RBMX2, RENBP, REPS2, RGL1, RGN, RHOBTB1, RIBC1, RLIM, RNF128, RP2, RPGR, RPL10, RPL36A, RPS4X, RPS6KA3, RRAGB, RTL4, RTL5, SLC25A43, SLC25A53, UPF3B

Column: 41598_2024_70235_MOESM1_ESM.pdf-717-SLC25A53
Genes (28): SAT1, SATL1, SCML1, SCML2, SEPTIN6, SESN3, SH3KBP1, SHROOM2, SHROOM4, SLC10A3, SLC16A9, SLC25A43, SLC28A3, SLC30A1, SLC35A2, SLC38A9, SLC6A8, SLC7A1, SLC9A6, SLC9A7, SLITRK2, SMARCA1, SMIM10, SMIM10L2A, SMS, SNX24, SOX3, SPIN2A

Column: 41598_2024_70235_MOESM1_ESM.pdf-718-SPIN2B
Genes (29): GTF2A2, SPIN2B, SPIN3, SPIN4, SPRYD3, SRPK3, SRPX, SRPX2, SSR4, STAG2, STEEP1, STK26, STS, SYAP1, SYP, SYTL4, SYTL5, TAB3, TAF1, TAF7L, TAF9B, TAFAZZIN, TASL, TBC1D8B, TCEAL1, TCEAL4, TCEAL8, TCEAL9, TSC22D3

Column: 41598_2024_70235_MOESM1_ESM.pdf-719-TCEAL3
Genes (25): FTSJ1, MID2, TCEAL4, TCEAL8, TENT5D, TFE3, THOC2, TIGD1, TIMM17B, TIMP1, TKTL1, TLR7, TLR8, TMEM164, TMEM185A, TMEM187, TMEM47, TMLHE, TMSB15B, TPP1, TRAPPC2, TREX2, TRMT2B, TRPC5, TSC22D3

Column: 41598_2024_70235_MOESM1_ESM.pdf-720-TSN7
Genes (26): ATP6AP1, SLC25A14, TCEAL9, THBS4, TSPAN6, TSR2, TTC7A, TTLL9, TVP23B, TXLNG, UBA1, UBE2A, UBL4A, UBQLN2, UBXN8, UPRT, USP25, USP27X, USP9X, UTP14A, UXT, VAMP7, VBP1, VMA21, VSIG4, YY1

Column: 41598_2024_70235_MOESM1_ESM.pdf-721-WBP5
Genes (22): RP2, WDR13, WDR18, WDR44, WDR45, WDR48, WNK3, WWC3, XIAP, XKRX, YIPF6, ZBTB33, ZC3H7A, ZC4H2, ZCCHC12, ZDHHC15, ZDHHC9, ZFP92, ZFX, ZMAT1, ZMYM3, ZNF280C

Column: 41598_2024_70235_MOESM1_ESM.pdf-722-ZMYM3
Genes (26): AKAP17A, ANOS1, ARSD, ASMT, ASMTL, CLDN34, CRLF2, CSF3R, DHRSX, DISP1, GYG2, ZMYM3, ZNF182, ZNF185, ZNF275, ZNF280C, ZNF324, ZNF37A, ZNF41, ZNF449, ZNF630, ZNF674, ZNF711, ZNF75D, ZNF81, ZPBP2

Column: 41598_2024_70235_MOESM1_ESM.pdf-724-PBDC1
Genes (20): CHMP1B, CLIP1, HDHD5, KATNAL1, MPPE1, P3H1, PNPLA4, PRKX, RPGR, SCAND3, SHROOM2, SLC25A6, SPRING1, STS, TBL1X, TMEM161A, TNRC18, WWC2, ZBED1, ZNF180

Column: 41598_2024_70235_MOESM1_ESM.pdf-725-HDHD5
Genes (17): BEX3, CCDC150, ECHDC1, GCGR, HDHD5, IDUA, MBD3, MBD3L5, MDFIC, MUC16, NRAS, POLE4, POLR1G, SBSPON, SDHAF4, SMAP1, TCEAL1

Column: 41598_2024_70235_MOESM1_ESM.pdf-726-NOTHING
Genes (5): NOXA1, PEX3, RALGDS, RGL1, XRN2

Column: 41598_2024_70235_MOESM1_ESM.pdf-727-ZNF558
Genes (29): CELF2, CTDSPL2, CTSH, DCTN4, DNASE1, EOLA1, EOLA2, EXO1, FAM13A, FAM156A, FMO3, GRINA, H2AJ, H4C6, HERC3, KANSL3, KCNJ5, MTM1, NAP1L5, PARP10, PASD1, PGRMC1, PLEC, RAD50, SLX4, TRAP1, WBP11, ZNF558, ZNF850

Column: 41598_2024_70235_MOESM1_ESM.pdf-728-F104B
Genes (18): BCAR3, CD22, DERL3, EOLA1, EOLA2, FNBP1L, HSFX3, IGFBP4, KCNH8, MYBL1, MYO7A, NLRP1, NPL, NUDCD3, PRR20E, RPL4, SMARCB1, UNG

Column: 41598_2024_70235_MOESM1_ESM.pdf-729-LOC106781075
Genes (15): DLGAP5, GCH1, KCNQ2, MIA2, NEURL2, NEURL3, PCIF1, PDGFRL, PLTP, PON3, SIM1, SUPT3H, TMEM185A, ZBTB25, ZNF335

Column: 41598_2024_70235_MOESM1_ESM.pdf-730-GALNT10
Genes (15): ABRAXAS2, ACRV1, BPHL, COPG1, EEF1AKMT2, LLGL2, MBD3, MUC16, RPS3A, SAP30L, SOWAHD, SOX9, SUMO1, TIGD1, USP27X

Column: 41598_2024_70235_MOESM1_ESM.pdf-731-NOTHING
Genes (13): GLG1, NHSL2, P4HA1, POMT2, PPA1, RALGDS, SAR1A, SMC1A, TSC22D2, TSPYL2, TYSND1, UBA1, ZNF558

Column: 41598_2024_70235_MOESM1_ESM.pdf-732-RIPK4
Genes (19): CTAGE9, CYP2D6, CYP2J2, DNM2, EMC2, FAM13B, FUNDC1, INMT, M1AP, MBD3, MMP17, NPR1, RAB8B, RASGRF1, RDH12, RNF182, SPATA31D3, TMEM169, ZHX2

Column: 41598_2024_70235_MOESM1_ESM.pdf-733-GNDS_g22192_t2_1
Genes (19): ALMS1, CAV1, EOLA1, GAB3, H2BC21, HMCES, HSFX3, MIF, OR8J3, OTOP1, PCED1A, PPP1R3F, PRB1, RALGDS, SLC2A11, SNX1, SNX25, ZFAT, ZNF850

Column: 41598_2024_70235_MOESM1_ESM.pdf-735-NOTHING
Genes (19): ADGRE1, CYP2U1, EEPD1, GSPT1, IRAK1, MARCHF8, MLANA, NF2, PIK3R1, RASGRF1, RGL1, RPP40, RRM2B, SGMS2, SH3GLB1, THOC3, UBN1, XK, ZNF710

Column: 41598_2024_70235_MOESM1_ESM.pdf-736-MARH8
Genes (17): CA5B, CHD1, COMMD1, DLGAP5, EIF5B, GABRB1, GPR137B, HS3ST5, MAGEB3, MBD3, POU2F3, RGL1, SPRR3, TMEM260, VWA8, ZNF558, ZRSR2

Column: 41598_2024_70235_MOESM1_ESM.pdf-738-NOTHING
Genes (15): DDX43, DDX53, HNRNPDL, NOXA1, OR5M11, PDE7B, PRB1, RASGRF1, RGL1, SLC12A5, SLC17A6, SLC28A3, UBA1, ZNF557, ZNF558

Column: 41598_2024_70235_MOESM1_ESM.pdf-739-MBD1
Genes (13): ACLY, CDK16, CHD1, IDUA, KTI12, MBD3, MUC16, NOXA1, RAB31, RGL1, SMARCC2, SNRPN, ZNF558

Column: 41598_2024_70235_MOESM1_ESM.pdf-740-CDK16
Genes (16): B3GALT5, CEP85, GTF2H2, JAKMIP2, KDM4D, MUC16, NDUFB11, PFKFB1, PTCHD1, RBM10, RPP40, RTL8C, UBA1, USP11, ZNF568, ZNF607

Column: 41598_2024_70235_MOESM1_ESM.pdf-741-NOTHING
Genes (8): GLMP, NOXA1, PDZRN3, RGL1, RTL8A, XRN2, ZNF558, ZNF658

Column: 41598_2024_70235_MOESM1_ESM.pdf-742-CCT3
Genes (20): ALMS1, ATP6AP2, B3GNT5, CCNT1, CCT3, EP400, FTL, HACD4, IGSF3, IL6, KANSL2, PIGT, PKHD1L1, RBM3, RPP40, SCAND3, SPINT3, UBA1, WFDC2, ZNF501

Column: 41598_2024_70235_MOESM1_ESM.pdf-743-Gene_Name
Genes (33): AARS2, AASDH, ABCA6, ABI1, ACADM, ACAP3, ACAT2, ACIN1, ACOD1, ACTR8, ADAMTS18, ADCY9, ADGRG1, ADGRL1, ADM, AFF1, AGBL2, AHSP, AK4, AKAP12, AKAP13, AKAP5, AKR1D1, AKT1, AKT2, ALG11, ALG13, AMIGO2, AMY2B, ANKFY1, ANKRD26, ANKRD45, ANO10

Column: 41598_2024_70235_MOESM1_ESM.pdf-744-ANO7
Genes (36): ANO8, AOPEP, AP1M2, AP4B1, AP4E1, APBA3, APBB2, APOD, APP, ARAF, ARHGAP39, ARHGAP6, ARHGEF4, ARHGEF7, ARID5B, ARIH2, ARPC2, ARRB2, ASH2L, ASPH, ASXL2, ATF6, ATF7IP2, ATP11A, ATP13A1, ATP4A, ATP5MC1, ATRIP, AVPI1, B3GNT8, BCL9, BCLAF3, BET1L, BEX4, BLTP3A, BOC

Column: 41598_2024_70235_MOESM1_ESM.pdf-745-BPTF
Genes (29): BRD2, BUD23, C1QTNF1, C2CD2, C2CD5, C3, CA6, CALHM2, CAMK4, CAPN6, CARMIL1, CBY3, CCNP, CCNT2, CCR4, CD2AP, CD33, CD36, CD3G, CD83, CDC5L, CDK18, CDKL2, CDON, CENPC, CEP350, CEP97, CFAP20DC, CFDP1

Column: 41598_2024_70235_MOESM1_ESM.pdf-746-CHEK2
Genes (32): CHPT1, CHRDL1, CIART, CKAP5, CLASP2, CLCC1, CLDN19, CLMP, CMTR1, CNPPD1, CNTN1, CNTRL, COL12A1, COL20A1, COL3A1, COL4A3, COL4A5, COPS7B, CPEB3, CPLANE1, CPSF7, CRB3, CSNK1D, CSPG5, CTIF, CUL2, CUL9, CXCL3, DAAM1, DAAM2, DACT3, DBNDD2

Column: 41598_2024_70235_MOESM1_ESM.pdf-747-DDHD1
Genes (31): DDHD1, DDRGK1, DDX28, DDX46, DDX49, DENND4B, DGCR8, DGUOK, DHX29, DHX34, DIAPH1, DIPK1B, DIPK2A, DNAJC13, DNAJC25, DNHD1, DONSON, DPP8, DPY19L3, DRP2, DST, DYNC1H1, E2F3, ECM1, EEIG2, EFNB1, EIF2AK4, EIF4G1, EIF4G3, ELAVL1, ELP1

Column: 41598_2024_70235_MOESM1_ESM.pdf-748-EMC2
Genes (30): EMILIN2, ENPP5, EP400, EPB41L3, EPHB1, ERCC6, ERP29, ETV2, EVI5, EXT2, FAM117B, FAM131A, FAM193B, FAM219A, FANCD2, FANCG, FBXL19, FBXL3, FBXO42, FBXW11, FH, FIGN, FLYWCH2, FMN2, FNBP4, FOXJ3, FOXL2, FOXN4, FXYD6, FZD5

Column: 41598_2024_70235_MOESM1_ESM.pdf-749-GAA
Genes (32): GAB3, GABPB1, GADL1, GALNT7, GALT, GANAB, GANC, GASK1B, GEMIN5, GIGYF1, GJA10, GLCE, GLI4, GLIPR1, GM2A, GMNN, GMPS, GNL2, GNPAT, GOLPH3, GPAT3, GPR171, GPR39, GRAMD1B, GRB14, GRB2, GREB1L, GRIK2, GRIK5, GRIP1, GSE1, GSTA1

Column: 41598_2024_70235_MOESM1_ESM.pdf-750-GTPBP1
Genes (35): H2AC4, H2AZ2, HABP4, HDHD5, HEATR5B, HEMK1, HERC1, HES4, HEXD, HGH1, HM13, HMBOX1, HMGB1, HOPX, HPCAL1, HPS1, HS3ST5, HSD3B2, HSF4, HSPA8, HSPE1, HUWE1, IARS2, IDUA, IFI30, IFNGR2, IFT20, IGF2R, IGFBP5, IKBIP, IKZF4, IMPACT, IMPDH1, IMPG2, INHBA

Column: 41598_2024_70235_MOESM1_ESM.pdf-751-INTS6L
Genes (31): IQCB1, IQSEC1, IRF1, IRS2, ITPKC, ITPR1, JUN, KAZN, KCNH2, KCNJ11, KIF19, KIF1C, KIF9, KLC1, KLC2, KLF3, KLHDC10, KLHL27, KMT2D, KMT5B, KRABD3, L3HYPDH, LAMA3, LARP7, LCK, LDHC, LIG1, LIPM, LMTK2, LOC124903090, LPCAT2
